Source: Rummagene, which extracts columns of genes from supplementary tables. Genes are given as human symbols even where the study used another organism, and not in the table's order.

Genes (1661): AAK1, ABCA13, ABCA2, ABCA4, ABCB6, ABCB9, ABCD1, ABHD12, ABL1, ABLIM2, ABLIM3, ABO, ABR, ABTB3, ACACA, ACAP1, ACAP3, ACBD6, ACHE, ACOT11, ACOT7, ACP2, ACSF3, ACSL1, ACSS1, ACTA2, ACTN1, ACTN4, ADAD2, ADAM8, ADAMTS16, ADAMTSL2, ADAP1, ADARB2, ADCK5, ADCY9, ADCYAP1R1, ADGRB1, ADGRF3, ADGRG1, ADIRF, ADISSP, ADO, ADORA2B, ADRB2, ADRM1, AEN, AFAP1L2, AGAP3, AGBL1, AGO4, AGRN, AHCY, AHDC1, AHNAK, AHNAK2, AHSG, AJM1, AJUBA, AKAP8, AKT1, ALAD, ALDH16A1, ALDH1A3, ALDH3B1, ALG1, ALG1L2, ALKBH5, ALOX12, ALOXE3, ALS2CL, AMOT, AMPD3, ANAPC13, ANAPC2, ANAPC4, ANGPTL4, ANKFY1, ANKRA2, ANKRD11, ANKRD2, ANKRD30BL, ANKRD33B, ANKRD65, ANO1, ANO9, ANPEP, ANXA11, AOPEP, AP5S1, APC2, APMAP, APOBEC3H, ARAP1, ARF1, ARFGAP3, ARFRP1, ARHGAP1, ARHGAP25, ARHGAP26, ARHGEF10L, ARHGEF16, ARHGEF18, ARID1B, ARID3A, ARID3B, ARID5A, ARID5B, ARL10, ARL14EP, ARL4D, ARNT2, ARRDC1, ARVCF, ASAP1, ASAP2, ASB2, ASB6, ASCC3, ASH1L, ASIC2, ASPG, ASPH, ASTN2, ATAD2B, ATG16L2, ATG7, ATP11B, ATP2B4, ATPAF2, ATXN1, AXIN1, AXL, AZIN1, B3GAT1, B4GALT1, BAG3, BAGE4, BAHD1, BAIAP2, BAMBI, BAP1, BAX, BBC3, BCAP31, BCAR3, BCAS4, BCL10, BCL11A, BCL2L1, BCL7A, BCL9L, BCOR, BCR, BDKRB2, BHLHE41, BICD2, BIN1, BLCAP, BLOC1S2, BMP7, BNC1, BPIFB1, BRI3, BRME1, BRMS1, BRMS1L, BRSK2, BTG2, C12orf57, C14orf132, C19orf25, C1orf35, C2CD3, C6orf132, C7orf57, CA12, CABLES2, CACHD1, CACNA1B, CACNA1E, CACNA1I, CACNA2D2, CACNA2D4, CAMK2B, CAMK2G, CAMTA1, CAPN1, CAPN2, CAPZB, CARD10, CARD11, CARNS1, CARS2, CASQ2, CAST, CASTOR1, CAV1, CAV2, CAVIN1, CBFA2T2, CBFA2T3, CCDC12, CCDC137, CCDC33, CCDC34, CCDC51, CCDC57, CCDC85C, CCDC88C, CCDC90B, CCDC9B, CCM2, CCN5, CCNG1, CCPG1, CD109, CD14, CD151, CD276, CD37, CD3D, CD44, CD46, CD82, CD9, CDC42BPB, CDC42BPG, CDC42EP1, CDC42SE1, CDCA7L, CDH13, CDH23, CDH26, CDH3, CDH4, CDHR2, CDK5R1, CDKN1A, CEL, CELF3, CELSR1, CELSR2, CEMIP, CEMIP2, CEP104, CEP120, CEP164, CEP170B, CEP68, CERS4, CFAP251, CFAP263, CFLAR, CGB7, CHAC1, CHCHD1, CHCHD6, CHGA, CHLSN, CHRNB4, CHST11, CHST14, CHST15, CHST3, CHST6, CIAO2B, CIDEB, CIMAP1C, CIMIP2A, CKAP5, CLCN1, CLCN2, CLDN5, CLEC16A, CLIP2, CLK1, CLK3, CLMB, CLTB, CLYBL, CMIP, CNBP, CNN2, CNNM2, CNNM4, COA8, COBLL1, COL18A1, COL20A1, COL23A1, COL26A1, COL27A1, COL2A1, COL4A6, COL5A1, COL9A2, COLEC11, COPS7A, CORO2A, CORO2B, CPNE5, CPNE8, CPT1A, CRABP1, CRAT, CREB5, CRIP2, CROCC, CRPPA, CRTC1, CRYL1, CSF1, CSF2, CSK, CSMD2, CTBP1, CTBP2, CTDSPL, CTIF, CTNNAL1, CTNNBIP1, CTNND1, CTPS1, CTSH, CTSL, CTSV, CUEDC1, CUL5, CUX2, CYB5R3, CYCS, CYP27B1, CYP2W1, CYSRT1, CYSTM1, DAB2IP, DAGLA, DAPK2, DBNL, DCAF4, DCHS1, DCP1B, DDB2, DDIT3, DDR1, DDR2, DDX21, DDX31, DDX54, DDX59, DEAF1, DEDD2, DEF6, DEGS2, DELE1, DENND2B, DENND3, DEPTOR, DGAT2, DGKA, DGKZ, DGLUCY, DHODH, DHRS3, DHRS7B, DHRS9, DIP2B, DIP2C, DIPK1B, DIS3L2, DISP2, DKK3, DLG5, DLGAP1, DLGAP4, DLK2, DLL4, DMPK, DNAAF1, DNAH3, DNAJB2, DNAJC28, DNM1, DNM3, DNMT3A, DNMT3B, DOCK9, DOK7, DOLK, DPH6, DPP9, DPY19L4, DRAM1, DRC4, DRD2, DSC3, DSCAML1, DSCC1, DTX4, DUOX1, DUOXA1, DUS3L, DUSP14, DUSP7, DVL2, DYNLT2B, DYSF, E2F7, ECHDC3, EDAR, EDARADD, EDC4, EDEM2, EDIL3, EDN2, EDNRB, EEF1D, EEIG1, EEPD1, EFCAB6, EFNA1, EFS, EGFR, EHD2, EHD4, EHF, EHMT1, EIF2B2, EIF2S2, EIF3M, EIPR1, ELF4, ELK3, ELMO2, EML3, EMX1, ENOPH1, ENSA, ENTPD8, EPB41, EPB41L1, EPB41L4B, EPHA2, EPHB2, EPHB3, EPN3, EPS15L1, EPS8, ERAP1, ERBB2, ERGIC3, ERI3, ESRP1, ESRP2, ESYT2, ETNK1, ETV6, EVI5, EVPL, EVPLL, EVX1, EXD3, EXOC3L2, EXOSC4, EXT1, EYA2, EZH1, FA2H, FADS2, FAM110A, FAM131A, FAM163B, FAM178B, FAM20A, FAM222A, FAM222B, FAM43A, FAM53B, FAM78A, FAM81A, FANCA, FANCC, FANCI, FASTKD4, FAT3, FAU, FBLN1, FBRSL1, FBXL14, FBXL18, FBXL20, FBXO31, FBXW5, FDXR, FEM1B, FER1L5, FERMT1, FETUB, FGD3, FGF1, FGF9, FGFR2, FGGY, FHAD1, FHIP2B, FHL2, FHOD3, FIBCD1, FITM2, FJX1, FLII, FLNA, FLOT1, FLOT2, FLRT1, FNTB, FOSL1, FOXI2, FOXK1, FOXN1, FOXN3, FOXO3, FOXP1, FOXS1, FRMD4A, FRMD4B, FRMD5, FRMD8, FRMPD2, FSCN1, FSTL4, FUT1, FUT6, FXYD3, FZD6, FZR1, GAA, GABBR2, GABPB1, GADD45A, GAL3ST4, GALNS, GALNT12, GALNT2, GARNL3, GAS2L1, GAS6, GAS7, GASK1B, GATA2, GBE1, GCK, GCOM1, GDAP1, GEMIN4, GFER, GFI1, GGT6, GIPC2, GIT1, GJB5, GJD3, GLI2, GLI3, GMDS, GMEB2, GNA15, GNAO1, GNAQ, GNAS, GNB1L, GNG7, GNL1, GOLIM4, GOT2, GPC1, GPD1L, GPR153, GPR15LG, GPR161, GPR3, GPR62, GPSM3, GPX1, GRAMD1B, GRAMD2B, GRAMD4, GRB10, GRB2, GRB7, GRHL3, GRID1, GRID2IP, GRIK4, GRIN1, GRIN2A, GRM5, GRN, GSDMD, GSG1L, GSS, GSTP1, GTF3A, GUCA1B, GYS1, H2AJ, HABP2, HAGH, HBEGF, HDAC4, HECW1, HEG1, HELZ2, HEXB, HHAT, HHEX, HIVEP3, HK1, HK2, HNF1B, HOGA1, HOMER3, HOXA3, HOXA7, HOXD11, HR, HRAS, HRCT1, HROB, HS3ST6, HS6ST1, HSF1, HTRA1, HYDIN, IARS1, ICAM1, ICE2, ID3, IDE, IDH3G, IDNK, IFFO2, IFNGR2, IFT43, IGF1R, IGF2BP2, IGFBP2, IGSF9, IKBIP, IKBKB, IKZF1, IKZF3, IL11, IL36R, IL4R, IL6R, INAVA, INF2, ING1, INKA1, INKA2, INO80, INPP4A, INPP5A, INPP5E, INSM1, INTS1, IP6K2, IPMK, IPPK, IQSEC2, IRAK2, IREB2, IRF7, IRX4, IRX5, ISCA1, ISM1, ISYNA1, ITGA3, ITGAE, ITGB4, ITPKA, ITPKB, ITPKC, ITPR3, ITSN1, JADE2, JAG2, JMJD8, JUP, KANK1, KAT2B, KAZN, KBTBD3, KCNA7, KCNB1, KCNC4, KCNG1, KCNH2, KCNH4, KCNIP2, KCNJ12, KCNK7, KCNN3, KCNN4, KCNQ1, KCNQ2, KCP, KCTD1, KCTD11, KDM2B, KDM6B, KDSR, KEL, KHDC1, KIAA1217, KIAA1671, KIF13A, KIF19, KIF23, KIFC3, KLF10, KLF4, KLHDC9, KLHL21, KLHL36, KLHL7, KLK6, KNDC1, KREMEN1, KRT15, KRT16, KRT33A, KRT8, KRT80, KRTAP1-5, KSR1, KYAT1, LAD1, LAMA3, LAMA5, LAMB3, LAMC2, LAMP1, LAPTM5, LASP1, LBR, LCE1B, LCE1E, LCN2, LDB1, LDLRAP1, LEF1, LEO1, LFNG, LGR6, LHFPL6, LHPP, LHX3, LIF, LIMK2, LIMS1, LLGL1, LMF1, LMF2, LMNA, LMO1, LMX1B, LNPEP, LOXL1, LRP1, LRP4, LRP5, LRRC26, LRRC59, LRRC71, LRRC8A, LRRC8E, LRRK1, LRSAM1, LSP1, LTBP2, LTBP3, LTBR, LUZP1, LY6D, LYPD5, LYPLA2, LYSMD4, LZTS2, MAB21L4, MACROD1, MACROH2A1, MAD1L1, MAFB, MAGIX, MAGOHB, MAMDC2, MAML2, MAML3, MAN1B1, MAP2K3, MAP3K20, MAP4K5, MAPK6, MAPKAP1, MAPKBP1, MARCHF10, MARCHF8, MARVELD1, MATCAP1, MATN2, MATN4, MAX, MB21D2, MBIP, MBP, MCC, MCCC2, MCFD2, MCM5, MDFI, MDM2, MEAK7, MED12L, MED15, MED16, MED22, MED24, MED27, MEGF11, MEGF6, MESP2, METTL27, METTL8, MFSD2A, MFSD6, MGAT1, MGLL, MIB2, MICAL2, MICAL3, MICALL2, MIDN, MLC1, MLLT6, MLXIP, MMP14, MMP24, MMP28, MMRN2, MMS19, MN1, MOB2, MORC3, MORN1, MORN5, MOV10L1, MPP2, MPRIP, MPZL2, MRAS, MRC2, MRGBP, MRM3, MROH1, MROH6, MROH8, MRPL14, MRPL21, MRPL4, MRPS17, MRTFB, MSI2, MST1R, MT2A, MTA1, MTA2, MTCL2, MTURN, MUC1, MUC5B, MUC6, MUS81, MVB12B, MVK, MYH9, MYL10, MYLK, MYNN, MYO18A, MYO1B, MYO1D, MYO5C, MYOF, MYORG, MYT1, NAA40, NADSYN1, NAE1, NANS, NAP1L4, NAPRT, NAV1, NAV2, NBEAL2, NCALD, NCAPD3, NCK2, NCOR2, NCS1, NDOR1, NDRG2, NDUFS8, NDUFV3, NECAB3, NECTIN1, NECTIN4, NEFL, NEURL4, NFAM1, NFASC, NFATC2, NFE2L2, NFKB2, NGB, NGFR, NHERF1, NHLH2, NHS, NHSL3, NIBAN2, NIN, NINJ2, NIPSNAP3A, NKAIN4, NKPD1, NKX2-8, NLRC5, NLRP1, NLRX1, NME1, NMNAT2, NOC3L, NODAL, NOL12, NOL8, NOTCH1, NOTCH3, NOXO1, NPBWR2, NPHP1, NPHP4, NPM1, NPNT, NR2F6, NRARP, NRBP2, NRG2, NRM, NSD2, NSMF, NT5DC2, NT5E, NT5M, NTF4, NTRK2, NTSR1, NUAK1, NUCKS1, NUDCD3, NUDT16, NUDT17, NUDT3, NUPR1, NWD1, NXN, NXT1, NYAP1, OCA2, ODAD3, OGDHL, OLFM2, OLFML2A, OLFML2B, ONECUT2, OPRK1, ORAI3, OSBPL2, OSBPL3, OSGEP, OTOP3, OTUB1, OVOL1, OXLD1, P2RX6, P2RX7, P2RY2, P2RY6, PACS2, PACSIN2, PADI1, PAK6, PALM2AKAP2, PANK1, PANK2, PAQR7, PARD6G, PARN, PARP10, PARP16, PAX2, PAX7, PAX9, PBX1, PC, PCARE, PCDH1, PCMTD1, PCNA, PCNP, PCSK6, PDE4C, PDE4D, PDE4DIP, PDGFA, PDGFD, PDIA5, PDLIM1, PDLIM4, PDPN, PDZD2, PEAK1, PEBP4, PEDS1-UBE2V1, PELO, PER2, PEX14, PEX39, PFKFB3, PFKP, PGAP1, PGPEP1, PGS1, PHACTR3, PHF19, PHF21A, PHLDA3, PHLDB1, PI4KA, PIAS3, PICALM, PIGG, PIGM, PIGT, PIK3C2B, PIK3R2, PIM2, PIP5KL1, PITPNC1, PITPNM1, PITPNM2, PKD1, PKD1L1, PKM, PKP1, PKP3, PLA2G4C, PLA2G4F, PLAAT3, PLB1, PLCD3, PLCG2, PLEC, PLEKHA2, PLEKHA7, PLEKHG1, PLEKHG3, PLEKHG5, PLEKHG6, PLEKHH3, PLK3, PLLP, PLTP, PLXDC1, PLXDC2, PLXNA1, PLXNA2, PLXNB2, PLXNB3, PMAIP1, PML, PMVK, PNKD, PNMT, PNP, PNPLA2, PNPLA3, PNPLA7, POLA2, POLG, POM121C, POMT2, PPARGC1B, PPDPF, PPIA, PPL, PPM1D, PPP1R13L, PPP1R16A, PPP1R1B, PPP1R3D, PPP1R9B, PPP2R5A, PPP4R3A, PPP5C, PRDM11, PRICKLE3, PRKAB1, PRKAG2, PRKAR1B, PRKCA, PRKCB, PRKCE, PRKCH, PRKN, PRMT2IP, PROC, PROCR, PRODH, PRR21, PRR5, PRRC2B, PRSS36, PRXL2A, PSCA, PSMC3IP, PSMF1, PSTPIP1, PTBP3, PTCH1, PTGES, PTK6, PTK7, PTP4A1, PTPN1, PTPN14, PTPN3, PTPN6, PTPRE, PTPRF, PTPRN2, PTPRS, PTPRU, PXDN, PXMP4, PXN, PYCARD, QSOX2, RAB11FIP4, RAB15, RAB36, RAB40C, RAB5IF, RABL6, RAC1, RALGDS, RANBP3, RANGAP1, RAP2B, RAPGEF1, RAPGEF3, RAPGEFL1, RARA, RARG, RASGRF1, RASGRP2, RASIP1, RASL10B, RASSF10, RASSF5, RB1, RB1CC1, RBAK, RBBP8NL, RBFOX3, RBM34, RBM38, RBM43, RBP5, RCCD1, RCSD1, RDX, REEP4, RELL1, REPIN1, RERE, REV3L, RFX2, RFX7, RGMA, RGS12, RGS16, RGS20, RGS3, RHBDL1, RHEB, RHOG, RHOV, RHPN1, RILPL1, RILPL2, RIN1, RIN2, RIPK4, RIPOR1, RIPOR3, RMDN1, RNASEH1, RND3, RNF130, RNF144B, RNF166, RNF175, RNF187, RNF19B, RNF208, RNF43, RNPEP, ROGDI, ROR2, RP1L1, RPH3AL, RPL3L, RPLP1, RPS24, RPS27L, RPS6KA1, RPS6KA2, RPS6KA4, RPTOR, RREB1, RRS1, RSPH9, RSU1, RTEL1, RTL10, RUNX1, RUVBL1, RUVBL2, RXRA, RYK, RYR3, S100A14, S100A2, S1PR4, SAC3D1, SACK1B, SACK1D, SACK1F, SAMD10, SAMD13, SAP30BP, SAPCD2, SCARA3, SCG5, SCHIP1, SCN4B, SCNN1A, SCOC, SCRIB, SCUBE1, SDC1, SDC4, SDF4, SDK1, SDK2, SEC14L2, SEC16A, SEC16B, SECTM1, SEMA3F, SEMA4B, SEMA4D, SEMA5A, SEMA5B, SEPTIN5, SEPTIN9, SERGEF, SERINC4, SERPINB5, SERPINE1, SERPINF1, SERPINH1, SESN2, SF3B3, SFMBT1, SFN, SFRP4, SGMS1, SH2D4B, SH3BP1, SH3BP4, SH3GL1, SH3GLB2, SH3PXD2A, SH3RF2, SH3TC1, SHANK2, SHB, SHC3, SHC4, SIAE, SIPA1, SIPA1L3, SKAP2, SLC11A1, SLC12A4, SLC12A8, SLC16A3, SLC1A2, SLC1A5, SLC20A1, SLC22A23, SLC22A3, SLC23A2, SLC25A21, SLC25A28, SLC25A42, SLC25A45, SLC26A1, SLC28A1, SLC29A2, SLC29A3, SLC29A4, SLC2A1, SLC2A4RG, SLC2A6, SLC34A1, SLC35D1, SLC37A2, SLC39A11, SLC41A3, SLC43A3, SLC46A1, SLC48A1, SLC4A11, SLC5A1, SLC5A10, SLC60A1, SLC7A1, SLC7A5, SLC7A8, SLC9A3, SLCO3A1, SLX4IP, SMAD3, SMAGP, SMARCA4, SMARCD3, SMPDL3A, SMYD2, SNAI2, SNN, SNPH, SNX13, SNX2, SNX30, SORBS1, SOST, SOX12, SOX13, SOX15, SP1, SP110, SPAG1, SPATA18, SPATA2L, SPEF2, SPIDR, SPINT1, SPNS3, SPRED2, SPTBN2, SPTBN5, SRA1, SRC, SRCIN1, SRGAP3, SRP68, SS18L1, SSBP3, SSH1, SSH2, SSH3, SSPN, SSRP1, ST3GAL3, ST6GAL1, ST6GALNAC2, STAT3, STAT6, STEAP3, STK24, STN1, STOML1, STRA6, STX6, SULF2, SUN1, SURF1, SUSD1, SUSD2, SUSD4, SUSD6, SUV39H1, SYDE2, SYN2, SYN3, SYNE2, SYNGR1, SYNJ2, SYNPO, SYS1, SYT12, SYT15, SYT2, SYT8, SYTL1, SZRD1, TACC2, TANC1, TANGO6, TAX1BP3, TBC1D12, TBC1D22A, TBC1D2B, TBC1D3, TBC1D31, TBCD, TBL3, TBX2, TCEA2, TCERG1L, TCF25, TCF7L2, TCP11L1, TEAD3, TEAD4, TEF, TENM4, TEPSIN, TFAM, TFAP2A, TFDP1, TFEB, TFIP11, TGFBI, TGM1, TGM5, THBS2, THSD4, TIAM1, TINAGL1, TIPE1, TIPE3, TJAP1, TK2, TLE2, TLE3, TLE5, TM7SF2, TM9SF1, TMC6, TMCC2, TMCO4, TMEM131, TMEM134, TMEM14C, TMEM164, TMEM179B, TMEM184A, TMEM231, TMEM237, TMEM242, TMEM266, TMEM40, TMPRSS13, TMPRSS4, TNC, TNFAIP2, TNFRSF10D, TNFSF8, TNKS2, TNNI1, TNNT3, TNRC18, TNS3, TNS4, TOLLIP, TOM1L2, TOMM20L, TONSL, TOR1A, TOX2, TP53AIP1, TP53I3, TP63, TP73, TPD52L2, TPMT, TPRN, TPST1, TRAF4, TRAF7, TRAPPC3, TRIAP1, TRIM14, TRIM16, TRIM29, TRIM8, TRIOBP, TRIP13, TRIP6, TRMT112, TRPC7, TRPM7, TRPV4, TRUB2, TSKU, TSNARE1, TSPAN1, TSPAN14, TSPAN2, TSPAN9, TSSC4, TSSK2, TTBK1, TTC1, TTC12, TTC16, TTC39A, TTC39B, TTC7B, TUFM, TULP4, TXLNA, TYMP, TYSND1, UBA1, UBAC1, UBASH3B, UBE2I, UBTD1, UCHL5, UCK2, UFSP2, UGT1A8, ULK1, UMODL1, UNC13A, UNC13D, UNC45A, UNC5B, UQCC1, UQCRC1, USH1G, USP13, USP2, USP31, USP48, USPL1, UST, UTP23, VAC14, VANGL1, VANGL2, VAV2, VDR, VEPH1, VIPR1, VPS13D, VPS18, VPS26C, VPS33B, VPS37B, VSX2, VWA1, VWA2, VWF, WBP1L, WDFY2, WDHD1, WDR1, WDR5, WDR7, WDR81, WFDC5, WHRN, WIPI2, WNK2, WNT10A, WNT3A, WNT4, WNT7A, WNT9A, WRNIP1, WWC3, WWOX, XKR4, XPA, XPC, XPNPEP1, XRCC1, XRCC3, XRRA1, XXYLT1, YBX3, YES1, YTHDF1, ZBTB48, ZBTB7A, ZC3H12A, ZDHHC1, ZDHHC18, ZDHHC19, ZDHHC5, ZDHHC6, ZDHHC9, ZFAND2A, ZFAT, ZFHX3, ZFP3, ZFTRAF1, ZHX2, ZMIZ1, ZMIZ2, ZMYND8, ZNF12, ZNF14, ZNF16, ZNF219, ZNF25, ZNF341, ZNF362, ZNF385A, ZNF423, ZNF425, ZNF430, ZNF483, ZNF512B, ZNF513, ZNF580, ZNF704, ZNF750, ZNF79, ZNRF1, ZNRF2, ZNRF3
Column: oncotarget-03-132-s003.xls-p63_Tus-Symbol
Caption: -1649- or down -1644- regulated, by using a relatively stringent cut-off ratio of 1.5-fold (**Supplementary Table 3**)

Genes (2090): AACS, AARS1, ABCA13, ABCA2, ABCB9, ABCC1, ABCC10, ABCC5, ABCC6, ABCC8, ABCF3, ABCG4, ABHD12, ABL1, ABLIM1, ABO, ABR, ABTB2, ACAD8, ACAD9, ACAN, ACAP1, ACAP3, ACD, ACOT7, ACOXL, ACP2, ACSBG1, ACSF3, ACSS1, ACTB, ACTN1, ACTN3, ACVRL1, ADAM12, ADAM15, ADAM8, ADAMTS13, ADAMTS14, ADAMTS15, ADAMTS17, ADAMTS7, ADAMTSL2, ADAMTSL3, ADAP1, ADARB1, ADARB2, ADCK5, ADCY1, ADCY5, ADCY7, ADCYAP1R1, ADGRA1, ADGRB1, ADGRD1, ADGRG1, ADGRG3, ADGRG5, ADGRL1, ADK, ADORA2A, ADORA2B, ADPRHL1, ADRA1D, ADRM1, ADSS1, AEBP1, AFAP1L2, AGAP1, AGAP3, AGBL1, AGO2, AGPAT2, AGPAT4, AGRN, AGT, AHCY, AHNAK, AHNAK2, AHRR, AHSA1, AHSG, AIF1L, AIG1, AK1, AK7, AK8, AKAP1, AKAP13, AKAP8, AKT1, ALAD, ALDH1A3, ALDH3A1, ALDH3B1, ALDOA, ALOX12B, ALOX15B, ALPK3, ALX4, AMBRA1, AMDHD2, AMFR, AMN, AMOTL2, ANAPC2, ANKFY1, ANKH, ANKRD11, ANKRD13D, ANKRD30BL, ANKRD9, ANKS6, ANO1, ANO2, ANO8, ANOS1, AOPEP, AP1M1, AP1M2, AP2A2, AP2S1, AP3B2, AP3D1, AP5Z1, APBA1, APC2, APCDD1L, APLP2, APMAP, APOLD1, APRT, AQP10, ARF1, ARFGAP1, ARFGEF2, ARFRP1, ARHGAP1, ARHGAP22, ARHGAP39, ARHGAP40, ARHGEF10L, ARHGEF17, ARHGEF37, ARHGEF4, ARHGEF7, ARID1B, ARID3B, ARL5C, ARL8A, ARMC5, ARMC7, ARNT2, ARPC1A, ARPC1B, ARPC5L, ARRB1, ARRDC1, ARSI, ARVCF, ASAP2, ASB2, ASB6, ASIC2, ASPG, ASPH, ASS1, ASTL, ASTN1, ASTN2, ATG16L2, ATN1, ATP10A, ATP11A, ATP2A1, ATP2A3, ATP2B4, ATP2C2, ATP6V0A1, ATP6V0D1, ATP6V1B1, ATP8A2, ATP8B2, ATP9A, ATP9B, ATXN2L, AUH, AXIN1, B3GNT6, B4GALNT3, B4GALNT4, BAG3, BAIAP2, BAIAP2L1, BANP, BARX1, BBC3, BCAR1, BCL11A, BCL7A, BCR, BDNF, BEGAIN, BICD2, BICDL1, BIN1, BLCAP, BMAL1, BMF, BMP1, BMP4, BMP7, BOK, BORCS8-MEF2B, BPIFB3, BRAT1, BRD3, BRD3OS, BRD7, BRD9, BRF1, C14orf132, C19orf25, C1QTNF8, C1RL, C1orf116, C1orf159, C20orf204, C3, C8orf74, CA12, CA5A, CABIN1, CABLES1, CABLES2, CABP1, CACFD1, CACNA1B, CACNA1C, CACNA1E, CACNA1G, CACNA1H, CACNA1S, CACNA2D4, CACNB1, CALN1, CALY, CAMK2B, CAMK2G, CAMKK1, CAMSAP1, CAMSAP3, CAMTA1, CAPN1, CAPN11, CAPN15, CAPN5, CAPN8, CARD11, CARD19, CARD9, CARM1, CARMIL2, CARNS1, CARS1, CARS2, CASR, CASTOR1, CASZ1, CATSPERZ, CBFA2T3, CBY3, CCDC116, CCDC154, CCDC180, CCDC183, CCDC3, CCDC33, CCDC57, CCDC85C, CCDC88B, CCDC88C, CCDC92, CCDC9B, CCL17, CCN5, CCND2, CCND3, CCNF, CCNK, CCNY, CCR10, CCR7, CD276, CD80, CD81, CD9, CDC25B, CDC42BPB, CDC42BPG, CDC42EP2, CDC45, CDH22, CDH23, CDH24, CDH4, CDH5, CDHR5, CDIN1, CDK10, CDK13, CDK20, CDK3, CDK5R1, CDK5RAP2, CDK9, CDT1, CEL, CELF4, CELF6, CELSR1, CELSR2, CEMIP, CENPM, CENPN, CENPP, CEP170B, CEP68, CEP72, CERCAM, CERK, CERS2, CES2, CES3, CES4A, CFAP61, CFAP74, CFAP77, CGNL1, CHAC1, CHAT, CHCHD6, CHD2, CHD4, CHD5, CHD9, CHERP, CHID1, CHLSN, CHMP1A, CHN2, CHRM3, CHRM4, CHRNA4, CHRNE, CHST12, CHST15, CHST3, CHST6, CILP, CIPC, CIRBP, CISD3, CLCN2, CLEC10A, CLEC18B, CLIP2, CLK3, CLN6, CLPB, CLPS, CLPTM1L, CLSTN1, CLSTN3, CLVS1, CMIP, CNGB3, CNIH2, CNNM1, CNNM4, CNP, CNTNAP1, COA1, COASY, COBL, COL15A1, COL18A1, COL20A1, COL22A1, COL27A1, COL4A1, COL4A2, COL5A1, COL8A2, COL9A2, COL9A3, COLGALT1, COMT, COMTD1, COPE, COQ8A, CORO2A, CORO2B, CORO6, COTL1, COX10, CPAP, CPEB3, CPLX2, CPN1, CPNE1, CPNE7, CPT1A, CPXM1, CPXM2, CRACR2B, CRAMP1, CRAT, CRB2, CRIP1, CRK, CRNKL1, CRNN, CRPPA, CRTAC1, CRTC1, CRTC2, CRYL1, CSF1, CSF2RB, CSF3, CSK, CSMD1, CSNK1D, CSPG4, CST7, CSTA, CTBP1, CTBP2, CTDP1, CTDSPL2, CTIF, CTNNAL1, CTNNBIP1, CTNS, CTSA, CTSF, CTSH, CTSW, CTTN, CTU1, CTU2, CUEDC1, CUL4A, CUL9, CXCR1, CXXC5, CYC1, CYFIP1, CYFIP2, CYP19A1, CYP1A1, CYP1B1, CYP4F2, CYP4F3, CYTH1, CYTH3, DAB2IP, DAGLA, DAGLB, DAPK1, DAPK2, DAZAP1, DBH, DBN1, DBNL, DCHS1, DCST1, DCSTAMP, DCUN1D2, DDC, DDR1, DDX19A, DDX54, DDX56, DEAF1, DEF8, DEGS2, DENND1A, DENND2B, DENND3, DENND4B, DENND5A, DENND6B, DERA, DGAT1, DGAT2, DGCR2, DGCR8, DGKZ, DHX33, DHX35, DHX58, DIAPH1, DIDO1, DIP2C, DIPK1B, DIRAS2, DISP2, DKK3, DLEC1, DLG2, DLG5, DLGAP2, DLGAP4, DLL4, DNAAF1, DNAAF5, DNAH14, DNAH2, DNAH9, DNAJA4, DNAJB6, DNAJB8, DNAJC17, DNAJC4, DNAJC5, DNHD1, DNM1, DNMT1, DOC2B, DOCK1, DOCK6, DOLPP1, DOP1B, DOT1L, DPH7, DPP3, DRC3, DRC4, DRC7, DRD2, DSCAML1, DTNB, DTX1, DUOX1, DUOX2, DUS2, DUSP14, DUSP29, DVL1, DVL3, DYNC1H1, DYNC2I1, DYNC2I2, DYSF, ECE2, ECM1, EDAR, EDC4, EDN3, EEF1A2, EEF1D, EEFSEC, EEIG1, EEPD1, EFCAB6, EFHD2, EFNA1, EFNA3, EFR3B, EGFL7, EGFR, EHBP1L1, EHD1, EHD2, EHD4, EHMT1, EHMT2, EIF3B, EIPR1, ELAVL3, ELFN1, ELFN2, EMC8, EMILIN1, EMILIN3, ENDOD1, ENG, ENTPD2, ENTPD6, ENTPD8, ENTR1, ENTREP2, ENTREP3, EPB41L1, EPB41L4B, EPB42, EPHA1, EPHA2, EPHB1, EPHB2, EPHB3, EPHX1, EPPK1, EPS8L2, ERBB2, ERC1, ERGIC3, ESRP2, ESYT3, ETFA, ETV7, EXD3, EXOC2, EXOC3, EXOC3L4, EXTL3, EYA2, EZR, F2, FA2H, FAAP20, FADS2, FAH, FAM120A, FAM120AOS, FAM135B, FAM178B, FAM20C, FAM43A, FAM53B, FAM78A, FANCC, FARP2, FARS2, FASN, FAT3, FBH1, FBLN1, FBN3, FBRSL1, FBXL14, FBXL16, FBXL18, FBXL19, FBXL22, FBXO31, FBXW2, FBXW5, FCAMR, FCHSD2, FECH, FER1L5, FES, FGD2, FGD3, FGF12, FHAD1, FHIP2B, FHL2, FHOD1, FHOD3, FIBCD1, FLCN, FLII, FLNA, FLNC, FLOT2, FNBP1, FNIP1, FOXJ2, FOXK1, FOXK2, FOXO3, FPGS, FRMD5, FRMPD2, FSTL4, FUBP3, FURIN, FUZ, FXYD6, FZD8, FZR1, GAB4, GABBR2, GABRA5, GABRD, GABRG3, GALK1, GALNS, GALNT10, GALNT12, GALNT2, GALNT9, GANC, GAPDH, GAS2L2, GAS6, GAS7, GATA2, GATD1, GCK, GDF15, GDF2, GDPD5, GET4, GFOD1, GFOD2, GGA1, GGT1, GHDC, GID8, GIT1, GJB4, GJD3, GLB1L2, GLI3, GLI4, GMDS, GMEB2, GNA12, GNA15, GNAO1, GNAS, GNB1L, GNB5, GNG4, GNG7, GOLGA2, GOLGA3, GOLT1A, GP6, GPC1, GPR107, GPR132, GPR162, GPR3, GPR4, GPR61, GPRIN2, GPS1, GRAMD1B, GRAMD2A, GRAMD4, GRB10, GRB7, GRHL2, GRID1, GRID2IP, GRIN1, GRIN2B, GRK3, GRK5, GRK6, GRM4, GRTP1, GSE1, GSN, GTF2IRD1, GTF3C1, GTF3C5, GTPBP2, GUCY2D, GZMM, HABP2, HABP4, HACL2, HAPLN2, HAPLN3, HAS3, HCK, HCN3, HCN4, HDAC4, HDAC5, HDC, HDHD3, HDHD5, HECW1, HELZ2, HEXA, HIRA, HIVEP3, HM13, HNF4A, HNRNPM, HOMER2, HOXA3, HOXA7, HPCAL1, HPN, HROB, HS6ST1, HSF1, HSPA12B, HSPA2, HSPG2, HTR3E, HYDIN, HYOU1, IBA57, ICA1, IDH2, IFFO1, IFT140, IFT54, IGDCC3, IGDCC4, IGF1R, IGF2BP3, IGFBP4, IGSF21, IGSF9, IGSF9B, IKBKB, IKBKE, IKZF3, IL15RA, IL17C, IL17REL, IL18BP, IL19, IL34, IL4I1, IMP4, INCENP, ING1, INO80, INPP5A, INPP5D, INS-IGF2, INSYN1, INTS1, INTS11, IPO13, IPPK, IQCE, IQSEC3, IRF1, IRF8, ISLR, ISLR2, ISM2, ITFG2, ITGA11, ITGA3, ITGAE, ITGAL, ITGB4, ITGB8, ITPK1, ITPKA, ITPR3, ITPRIP, ITSN1, IVD, JADE2, JAG2, JAKMIP3, JAM3, JMJD7, JMJD7-PLA2G4B, JPH2, JPH3, JUP, KALRN, KANSL3, KAT2A, KAT6A, KATNB1, KCNA1, KCNB1, KCNC4, KCNG2, KCNH3, KCNH4, KCNIP2, KCNIP3, KCNJ11, KCNJ12, KCNK5, KCNK7, KCNK9, KCNMA1, KCNN3, KCNQ1, KCNQ2, KCNS1, KCNS2, KCNT1, KCP, KCTD1, KDM4B, KEAP1, KIAA0513, KIAA1217, KIAA1549L, KIAA1614, KIAA1755, KIAA1958, KIF13B, KIF16B, KIF17, KIF1C, KIF26A, KIF26B, KIF6, KIF7, KIFC3, KIRREL1, KIRREL3, KLC1, KLC2, KLF13, KLHDC4, KLHDC8A, KLHL22, KLHL25, KLHL31, KLHL36, KLHL38, KNDC1, KRT13, KRT15, KRT19, KRT28, KRT32, KRT33A, KRT34, KRT35, KRT37, KRT5, KRT7, KRT77, KYAT1, L3MBTL1, LAMA3, LAMA5, LAMB3, LAMC3, LANCL2, LARGE2, LARP4B, LASP1, LATS2, LCMT1, LCN1, LCN2, LCN6, LDB3, LFNG, LGR6, LHFPL5, LHPP, LHX4, LHX6, LIF, LIMK1, LINGO1, LIPC, LIPK, LLGL1, LMAN1L, LMOD1, LMTK1, LMX1A, LMX1B, LONP1, LOXHD1, LOXL1, LPAR5, LPCAT1, LPIN3, LRFN2, LRP1, LRP4, LRP5, LRRC10B, LRRC14, LRRC23, LRRC8A, LRRFIP1, LRRK1, LRRN2, LRSAM1, LRTOMT, LSM4, LSM5, LSP1, LTBP2, LTBP3, LUZP1, LYNX1, LYPD5, LYSMD4, LZTR1, LZTS2, MAB21L4, MACROD1, MACROD2, MAD1L1, MAFK, MAMDC2, MAN1B1, MAN2C1, MANBAL, MAP2K3, MAP3K11, MAP3K12, MAP3K14, MAP3K6, MAP6D1, MAPK13, MAPK8IP3, MAPKBP1, MAPRE1, MARK2, MARVELD1, MATCAP1, MATCAP2, MATN2, MATN4, MAU2, MAVS, MAX, MB21D2, MBOAT2, MBP, MCAM, MCC, MCF2L, MCM10, MCM2, MCM4, MCPH1, MEAK7, MED15, MED24, MED26, MED27, MEF2D, MEGF11, MEGF6, MEIS2, MELTF, MEP1B, MERTK, METRNL, MFSD12, MGLL, MGMT, MGRN1, MIB2, MICAL1, MICAL2, MICAL3, MICALL2, MIDEAS, MIER2, MIF4GD, MIGA2, MINAR1, MINDY4, MINK1, MLF2, MLLT6, MLX, MLXIP, MMP11, MMP14, MMP2, MMP24, MMP25, MMP28, MOB2, MOB3C, MON1B, MPP2, MPPED1, MPRIP, MRAP, MRGBP, MROH1, MROH6, MRPS11, MRPS2, MSI2, MTA1, MTCH1, MTCL2, MTG2, MTMR3, MTSS2, MUC2, MUC4, MUC5B, MUC6, MUCL3, MUS81, MVB12B, MVD, MYBBP1A, MYBL2, MYEOV, MYH7, MYH7B, MYH9, MYLK, MYLK2, MYLK3, MYO15A, MYO15B, MYO16, MYO18A, MYO18B, MYO1D, MYO1E, MYO1G, MYO5B, MYO5C, MYO7A, MYO7B, MYO9B, MYRF, MYT1, MZT2B, N4BP1, N4BP2L1, NAA35, NACC2, NADSYN1, NAIF1, NAP1L4, NATD1, NAV1, NAV2, NAXD, NBEAL2, NBL1, NCAPD3, NCAPG2, NCF2, NCOR2, NCS1, NDOR1, NDRG1, NDST1, NDUFV1, NECAB3, NECTIN1, NECTIN4, NEDD9, NEK6, NEK8, NELFB, NEURL4, NEUROD2, NF2, NFASC, NFATC1, NFATC4, NFIA, NFKB2, NFRKB, NGEF, NHSL3, NIBAN2, NID1, NID2, NIN, NINJ1, NINJ2, NINL, NIPAL3, NKAIN4, NKD1, NKPD1, NLGN2, NLGN3, NLRX1, NME9, NOB1, NOD1, NOD2, NOL12, NOL4L, NOP9, NOTCH1, NOTCH3, NOVA2, NPAS4, NPC1L1, NPDC1, NPHP4, NPLOC4, NR1D1, NR1H3, NR2F2, NR2F6, NRBP2, NRG2, NRXN2, NSMF, NT5M, NTF3, NTM, NTN1, NTN3, NTNG2, NTRK1, NTRK3, NTSR1, NUDCD3, NUP188, NUP214, NUP93, NXN, OBSCN, OBSL1, OCA2, ODF2, OGDH, OLFM1, OLFML2A, OPA3, OPCML, OPLAH, OPRL1, OPTC, OR9Q1, OSBP2, OSBPL2, OSBPL3, OSBPL5, OTUB1, OTUB2, OTUD7A, OVOL1, P2RX6, P2RY6, P3H4, PABPC1L, PACRG, PACS1, PACS2, PACSIN3, PADI1, PADI3, PADI4, PAEP, PAK6, PALM2AKAP2, PAPLN, PAPPA, PAQR4, PAQR5, PARD3, PARD6G, PARK7, PAX2, PAX9, PBX4, PC, PCDH1, PCDH8, PCDHA1, PCDHGA1, PCGF2, PCIF1, PCK2, PCMTD1, PCNA, PCNT, PCNX3, PCSK2, PCSK6, PCYT2, PDE2A, PDE4DIP, PDE6G, PDGFA, PDGFB, PDGFRB, PDPR, PDXK, PEA15, PEAR1, PEDS1-UBE2V1, PELI3, PELO, PEMT, PER2, PERM1, PET117, PFKFB3, PFKP, PGAM2, PGAP2, PGAP3, PGD, PGS1, PHACTR3, PHC2, PHF19, PHF2, PHF21A, PHGDH, PHLDB1, PHRF1, PHTF1, PI4KA, PIEZO1, PIF1, PIGT, PIGU, PIK3C2B, PIMREG, PIN1, PIP4K2B, PIP5KL1, PISD, PITPNA, PITPNM1, PITPNM3, PKD1L1, PKLR, PKM, PKN1, PKNOX2, PKP1, PKP3, PKP4, PLA2G4D, PLA2G4F, PLA2G6, PLAT, PLB1, PLCB2, PLCB3, PLCD3, PLCG1, PLEC, PLEKHA7, PLEKHB1, PLEKHG3, PLEKHG4, PLEKHG6, PLEKHH3, PLEKHM1, PLEKHM2, PLIN5, PLOD1, PLPP4, PLS1, PLTP, PLXDC1, PLXNA1, PLXNA2, PLXNB2, PLXND1, PMEPA1, PML, PMPCA, PNKD, PNPLA7, PODN, PODXL, PODXL2, POGZ, POLE, POMT1, POU2AF2, POU2F1, POU6F2, PPCDC, PPFIA1, PPFIA3, PPIF, PPIL2, PPM1F, PPP1R13L, PPP1R1B, PPP2R2D, PPP2R5B, PPP5C, PPP6R1, PPRC1, PRDM15, PRDM16, PREX1, PRF1, PRIM2, PRKAG2, PRKAR1B, PRKCA, PRKCE, PRKCH, PRKDC, PRMT2, PRMT2IP, PRMT7, PRMT8, PRODH, PROM2, PRPF19, PRPF6, PRPF8, PRR5, PRRC2B, PRRX2, PRSS38, PSKH1, PSMB7, PSMC3, PSTPIP1, PTCH1, PTCH2, PTDSS1, PTDSS2, PTGES2, PTK6, PTMS, PTOV1, PTPA, PTPN18, PTPN21, PTPN3, PTPN5, PTPN6, PTPRE, PTPRF, PTPRN2, PTPRS, PTPRT, PTPRU, PUF60, PUS1, PWWP2B, PXDN, PXDNL, PYCR2, PYCR3, PYGB, PYROXD2, PYY, QRICH2, QSOX2, QTGAL, RAB11FIP3, RAB11FIP4, RAB1B, RAB20, RAB26, RAB36, RAB3IL1, RAB40B, RAB40C, RAB5C, RAB6B, RABEP1, RABL6, RAD51B, RAD9A, RADIL, RAET1G, RAI1, RALGAPA2, RALGDS, RALGPS1, RAMP1, RAMP3, RANGAP1, RAP1GAP, RAP1GAP2, RAPGEF1, RAPGEF3, RAPGEFL1, RARA, RARG, RASA3, RASAL1, RASD2, RASEF, RASGEF1A, RASGRF1, RASSF4, RASSF5, RBBP8NL, RBCK1, RBFA, RBFOX3, RBM14, RBM19, RBM20, RBM38, RBP4, RBPMS2, RCCD1, RCSD1, RECQL4, RECQL5, RELT, RERE, RET, REXO1, REXO4, RFX2, RFX7, RFXANK, RGS20, RGS3, RHBDD3, RHBDF1, RHBDL3, RHCG, RIMS1, RIN3, RIPK4, RIPOR3, RLBP1, RMND5B, RNF152, RNF166, RNF207, RNF216, RNF26, RNH1, ROPN1B, ROPN1L, ROR2, RPH3AL, RPS6KA2, RPS6KL1, RPTOR, RPUSD2, RRBP1, RRP12, RSPH14, RSPH9, RSU1, RTEL1, RTL1, RTN4R, RTN4RL2, RUFY1, RUNX3, RXRA, S1PR3, SAC3D1, SACK1C, SACK1D, SACK1H, SAMD10, SAMD4A, SAPCD2, SARDH, SBF1, SBNO2, SCARF2, SCHIP1, SCNN1A, SCNN1D, SCRN1, SCUBE2, SDC1, SDC4, SDK1, SEC14L1, SEC16A, SEC23B, SELENOW, SELPLG, SEMA3F, SEMA4B, SEMA4C, SEMA4D, SEMA5A, SEMA5B, SEMA7A, SEPTIN9, SERF2, SERGEF, SERINC2, SERPINC1, SERPINH1, SESN2, SETD1A, SETD1B, SETD3, SGSM1, SH2D2A, SH2D3C, SH2D4B, SH2D7, SH3BP4, SH3GL1, SH3GL3, SH3GLB2, SH3PXD2A, SHANK1, SHANK2, SHANK3, SHARPIN, SHC1, SHF, SHH, SHISAL1, SHOX2, SIAH3, SIDT2, SIGIRR, SIK2, SIN3A, SIPA1, SIPA1L2, SIVA1, SKI, SLC12A3, SLC13A2, SLC17A9, SLC1A7, SLC22A23, SLC22A3, SLC22A5, SLC22A8, SLC23A2, SLC24A1, SLC24A4, SLC25A18, SLC25A21, SLC25A25, SLC25A42, SLC25A45, SLC26A11, SLC27A4, SLC28A1, SLC28A2, SLC29A3, SLC29A4, SLC2A4RG, SLC2A8, SLC32A1, SLC33A2, SLC34A1, SLC34A3, SLC35D2, SLC35F3, SLC35H1, SLC37A2, SLC39A11, SLC39A4, SLC41A3, SLC43A2, SLC44A2, SLC45A3, SLC45A4, SLC47A2, SLC4A2, SLC52A1, SLC5A8, SLC67A1, SLC6A12, SLC6A13, SLC6A16, SLC6A18, SLC7A5, SLC8A2, SLC8A3, SLC9A8, SLC9D1, SLCO2A1, SLCO2B1, SLCO3A1, SLCO4A1, SLIT1, SLX4IP, SLX9, SMAD3, SMAD6, SMAP2, SMARCA4, SMARCB1, SMCR8, SMG1, SMG5, SMG6, SMOC2, SMOX, SMPD3, SMPDL3B, SMTN, SMYD2, SNAI1, SNAP47, SNAPC4, SNPH, SNRPN, SNX30, SNX32, SNX8, SOHLH1, SORBS1, SORCS2, SORD, SORL1, SOWAHA, SOX13, SP2, SPACA9, SPATA33, SPECC1, SPG21, SPG7, SPINT1, SPIRE2, SPNS2, SPNS3, SPOCK2, SPRY2, SPSB1, SPTB, SPTBN2, SPTBN5, SRC, SRCIN1, SREBF1, SRMS, SRRM2, SRRM3, SS18L1, SSBP4, SSH3, SSPN, ST18, ST3GAL1, ST3GAL2, ST3GAL3, ST3GAL4, ST6GALNAC4, ST8SIA2, STARD10, STARD13, STARD3, STAT5A, STAT5B, STAU2, STK10, STK11, STK16, STK24, STK32C, STK40, STKLD1, STOML1, STRA6, STRN4, STX16, STX1A, STXBP1, SUGCT, SULF2, SUMO3, SUN1, SUN2, SURF2, SURF6, SUSD2, SUSD3, SUSD4, SV2B, SYK, SYN3, SYNDIG1, SYNGAP1, SYNGR3, SYNJ2, SYNM, SYT12, SYT15, SYT7, SYTL1, SZRD1, SZT2, TAB1, TACC2, TACC3, TAF1C, TAF4, TALDO1, TANC1, TAPBPL, TAS1R3, TASOR2, TAX1BP3, TBC1D2, TBC1D22A, TBC1D24, TBC1D28, TBC1D9B, TBCD, TBL3, TBX1, TBX6, TCEA2, TCERG1L, TCF25, TCF3, TCIRG1, TCOF1, TDRD10, TEAD1, TEAD3, TECPR2, TECR, TEDC1, TEKT2, TEN1, TENM4, TENT4A, TENT4B, TERT, TET3, TFAP2E, TFDP1, TFEB, TG, TGFA, TGM2, TGM7, TH, THAP4, THBS1, THBS2, THBS3, THBS4, THEM6, THOP1, THRA, THSD4, TICRR, TIMM44, TINAGL1, TJP2, TJP3, TK2, TLCD2, TLE1, TLE3, TLE5, TLL2, TLNRD1, TLX1, TM6SF1, TM9SF4, TMC8, TMCC2, TMEM108, TMEM132B, TMEM132E, TMEM150B, TMEM184A, TMEM240, TMEM242, TMEM25, TMEM266, TMEM268, TMEM38A, TMEM45B, TMEM63A, TMEM63C, TMEM86A, TMEM9, TMPRSS13, TMTC4, TNFAIP2, TNFRSF11A, TNFRSF13B, TNFRSF19, TNFRSF1A, TNFSF15, TNK1, TNK2, TNNC2, TNPO2, TNRC18, TNS3, TNS4, TOLLIP, TOM1L2, TONSL, TOR4A, TOX2, TP63, TP73, TPD52L2, TPM1, TPRA1, TPRN, TRADD, TRAF2, TRAF3, TRAF4, TRAF7, TRAPPC5, TRAPPC9, TRIM14, TRIM16, TRIM41, TRIM55, TRIM66, TRIM8, TRIO, TRIP13, TRMT1, TRPC7, TRPM3, TRPM5, TRPV2, TRPV3, TRRAP, TRUB2, TSC22D2, TSNARE1, TSPAN11, TSPAN14, TSPAN15, TSPAN32, TSPAN4, TSPAN9, TSPEAR, TSPO2, TTC13, TTC16, TTC28, TTC7A, TTC7B, TTLL11, TTLL4, TTLL9, TTYH3, TUBB1, TUBB3, TUBB4B, TUBGCP2, TUBGCP3, TUBGCP6, TULP3, TULP4, TXNRD1, TXNRD2, TYRO3, U2AF2, UAP1L1, UBAC1, UBAC2, UBE2O, UBN1, UBTD1, UCK1, UCK2, UCKL1, UMODL1, UMPS, UNC13A, UNC45A, UNC5B, UNC93A, UNK, UPF1, UQCC1, URGCP, URM1, USP10, USP20, USP22, USP34, USP42, USP5, VAC14, VAMP1, VANGL1, VANGL2, VAV2, VCL, VDR, VEGFA, VIL1, VIM, VIPR2, VOPP1, VPS13B, VPS16, VPS18, VPS26B, VPS28, VPS39, VSTM2L, VSX2, VWA2, VWA5B2, VWF, VXN, WDR25, WDR33, WDR37, WDR38, WDR5, WDR81, WFIKKN2, WHRN, WIPI2, WLS, WNK2, WNT10A, WNT11, WNT3A, WNT6, WNT7B, WNT9A, WRAP53, WSCD1, WWP2, XKR4, XRCC3, XXYLT1, YIPF2, YLPM1, YPEL1, ZBTB17, ZBTB3, ZBTB38, ZBTB42, ZBTB43, ZBTB46, ZBTB7A, ZBTB7B, ZC3H12A, ZC3H18, ZC3H3, ZC3H4, ZCCHC14, ZDHHC8, ZER1, ZFAND2A, ZFAT, ZFP64, ZFPM1, ZFTRAF1, ZFYVE21, ZFYVE28, ZGPAT, ZHX2, ZHX3, ZMIZ1, ZMIZ2, ZNF16, ZNF169, ZNF213, ZNF219, ZNF232, ZNF236, ZNF276, ZNF319, ZNF335, ZNF407, ZNF423, ZNF483, ZNF488, ZNF512B, ZNF516, ZNF592, ZNF598, ZNF609, ZNF618, ZNF629, ZNF646, ZNF672, ZNF7, ZNF710, ZNF746, ZNF787, ZNF839, ZNFX1, ZNRF1, ZSCAN2, ZSWIM4, ZXDC, ZZEF1
Column: oncotarget-03-132-s003.xls-p53mut_Tus-Unnamed_3
Caption: -1649- or down -1644- regulated, by using a relatively stringent cut-off ratio of 1.5-fold (**Supplementary Table 3**)

Paper: PMC3326644 (part 1 of 4)
